Paper: PMC6488577 (part 2 of 5)
Gene lists read by software from the paper's tables and supplementary files (Rummagene). Names were converted to human gene symbols, whatever the organism studied; row order is not kept.

Column: 41598_2019_43010_MOESM2_ESM.xlsx-Proteingroups_METTL16-Gene_names
Caption: Dataset 1
Genes (2220): TMEM237 SH3GLB2 POLR2B OSTC LMNB2 PDF RTRAF RNF213 TOPBP1 RAB14 SRP9 SLC39A14 EML3 SREK1IP1 ATP6V1B2 PNPLA6 TMEM263 DSC1 SENP2 RPS14 USP10 GPX1 RPL10A GLUD1 EIF4EBP2 SLC7A5 CSTF1 UNC45A RBM17 CHD3 MRPS9 TAF15 WDR82 TOMM20 PRC1 KTN1 CDC42 LYPLA1 HNRNPD MVB12A GIGYF2 SUGT1 CHEK1 RARS1 MRPS28 GGA2 TECR PRPF40A HEXB CARD14 TES CDK5 ZNF629 SERPINB12 NT5DC1 MYL10 R3HCC1 CAPN2 LRRFIP1 CAST ATXN7L3B FAM168B ATP13A1 EIF6 DDX17 ERI1 KIFC2 FOXL2 TUBB6 EIF1AD ARG1 PPP5C ILF2 DOHH TRAF2 NME1 KRI1 BLMH CCDC28A IL18 MFAP2 SYNCRIP RNMT HSBP1 CDK9 ALKBH4 ATP6V1A PLOD3 RAB21 AFG2A MRPL14 PAPSS1 THRAP3 BID RUVBL2 ARHGEF2 G6PD CIAO3 CLASP2 SLC25A12 RPS27 GOLGA4 NOL12 SMYD5 SRP14 GOLGA2 WDR70 COPA PAXX SPDL1 LSM14A IPO5 TEX30 LARP1 SPAG7 HAUS7 HP1BP3 RALA ADA DDX18 MPHOSPH6 HERC4 WDR26 CDK12 MCRIP2 S100A6 PSMC3IP LUC7L TKT BCL2L12 PSMB5 HSPA8 MRPS16 NUDCD1 SNRNP70 PPP1R12A CANX SRBD1 BOLA1 WDR36 ZC2HC1A FOXRED1 PDAP1 BYSL MAP3K1 RANBP1 GANAB SLPI L2HGDH HSPB1 LEMD3 RNPC3 PTMS MRGBP MCTP2 RPS3 MANF SPATS2L PLEKHA6 C1orf35 TTK WDR4 MARCKS LARP7 TRAP1 GTF3C3 PEF1 TUBB3 S100A10 SLTM AARS2 CACYBP ZNF787 SFN ADO DSC3 ANKRD28 XPA NME7 DIP2B FN3K RPL30 HSPD1 POLR2E ATP5F1C AAAS ASF1B MAP4K4 ATP6V1G1 NOL10 PCDHGB1 ABCE1 GALK1 RAB40C PHF5A UBAP1 RARS2 DIDO1 RTN4 MRPL15 RNPS1 STRAP CDC42SE1 RPS4X PSMA1 SEC61A1 LUC7L2 CDK13 HNRNPA0 PCM1 CEP55 SF1 UTP14A HMOX2 TBC1D15 RPL29 ABCF3 SF3B6 PIP ARFGAP1 AHCY COL6A1 NOLC1 HELLS RPS6KA3 PACSIN3 PPP1CC SHC1 LAMB1 DBNL IRF2BP2 NR3C1 MPP1 RPL35A CHEK2 MTREX DPM1 EIF2S2 GNB1L ACTR8 PPP2R1A KRT9 PRPSAP1 CREG1 DPYSL3 ALDH1L2 AURKB DDX56 GOPC TENT4B SNRPD3 RPL13 DSTN UBE2L3 CGA PHF6 IGHMBP2 SLC7A6OS OTUD6B SLC3A2 SH3BP4 CCT6A RNF20 HPRT1 PITHD1 EXOSC7 DCTN5 ATXN2 SGPP1 RPL22 AP3D1 PMPCA SPART FPGS IRF3 DLGAP5 RAB8A PAK1IP1 RPL5 AFG2B SNX6 RRM1 ARFGAP3 MRPL32 DHX9 NPEPL1 PTPN1 WIZ CHMP1A GRSF1 VDAC3 SLC7A1 DUSP12 G3BP2 ARAF PWP1 USP7 CDK4 TRRAP APIP YWHAG ITGB1 IGF2BP3 GNL3L PNP MIA3 STARD7 CNOT10 LARP4 HSD17B10 PURB IMPDH2 UQCRH GATAD2B MKI67 WDR75 EIF2AK2 ERCC4 WEE1 BCAR3 LENG9 IMMT MAPRE1 ANKRD11 POLA1 GCAT SERF2 XIAP NFKB1 BOLA2 KHSRP PFDN5 UBA5 MAP1S IMP3 TRIP4 NPM1 NDE1 ASPH TARBP2 IBTK NUS1 TOP2B POLR2A NUP50 MED4 RBM3 TMSB4X PDCL NAP1L4 HNRNPA2B1 PCBP1 ACBD3 METTL16 NCAPD3 SH3GL1 SEC61B MUS81 STAT3 RBBP7 AP2A1 LMNA SERPINB8 PSMC6 PRKCI COQ8A BOD1L1 CAPZA1 NUFIP2 SEC23A RPL37A DDX31 TIMP2 UBAP2L MRFAP1 AK2 CSF2RB USP9X MVK GBE1 CYC1 UBE2T TRIP12 ZC3H14 BANF1 IVNS1ABP PFAS SHMT1 NUCLEOLIN PRKDC CARS1 TRABD SACK1D CLUH FLAD1 IPO7 CCT5 ABCF1 ERAL1 MMADHC BST2 TACC3 KNSTRN KNL1 KBTBD4 EIF2B1 TTLL12 RBM33 FASN PKP3 TEPSIN H1-2 ANKMY1 RNF40 GEMIN5 DNAAF2 SIN3A PURA BABAM1 VRK2 SURF6 RRP8 NHSL3 SRPRB BTF3 SSX7 GRHPR MAPK1IP1L TBC1D30 LDHB PTK2 SKIC3 PAIP1 DNMBP DNAJA2 SIRT5 ILF3 MCM5 KLHDC8B KRR1 EXOSC10 DDX55 PEX3 POLR1B PLCB1 PDS5A MARF1 MAPT PWP2 NAT10 GOLIM4 UPF3B ARPC2 PSME3IP1 MZT1 FBN1 SMAD4 DCUN1D5 LAMB3 TDRD3 METTL26 TRNT1 NOC3L IGF2R PAK4 LSM12 PATZ1 NFKB2 CISD1 MTCH2 DLGAP4 PTDSS1 OBI1 SPAG5 STK26 MRTO4 PDLIM1 FBLL1 PSMC2 MRPS7 MTHFD1L OTUD5 ROBO1 FDPS CAMK2D BCL3 PPIB CBR1 MTA2 HNRNPK ECE1 RPL11 CLCA2 LSG1 GART SFXN1 KIFC1 RRP1B BAX CHCHD3 SLC2A1 LTV1 THOC3 UPP1 MAT2A SNRPG S100A11 ARL1 HNRNPH1 RPL23A RIT1 SMARCA4 PABPN1 TCERG1 SCRIB TBCC MCMBP PFKL ALDH7A1 TAF5L PRMT5 KDM3A NACA TRIM65 PLCB3 YTHDF1 TXNDC17 SRFBP1 C1orf174 CAT MTG1 MORF4L2 EIF4A3 ALOXE3 PRDX6 BUB1B ANKRD39 CKAP5 DBN1 SSX2IP PA2G4 CNOT1 MEMO1 MAP4 KLF16 SNX27 ERC1 ATP5F1B DDX41 DNAJC13 LRPPRC DDB1 SLC25A1 SLC25A3 ANKRD10 OPA1 RPTOR KIF14 SOD1 NOSIP EPPK1 ALB CWF19L2 HDAC2 CD59 SRPK1 UTP20 TWF1 HEXIM2 GBA1 RPP25 MKLN1 FARP1 PPP2CA EFEMP1 RBMX2 KIF18A CUL4A ANXA7 MTPAP PPME1 PPA2 TRMT11 TBL1XR1 CTNNA1 TSEN54 CAMSAP2 RSBN1 LRRC1 SNRPA1 CPS1 FMR1 CRKL RAB18 HSPH1 TPM3 NDUFV2 LRWD1 SETX MYD88 PRKAA1 QTRT2 CTPS2 PPP2R2A ZNF556 LBR UBLCP1 HSPA1B SIAH2 CIRBP REXO4 QKI PUM3 FERMT2 OXNAD1 PTPN12 HEXIM1 PSME1 YTHDF2 TRMT112 CIT SSB UQCRC2 KRT80 RAVER1 PSME3 DNTTIP1 TRIM28 ME1 ERCC6L HDHD3 TXNDC12 DERA GPSM1 TM9SF2 NOM1 FN3KRP POLR1E SLC1A5 UPF2 SELENBP1 AMPD2 ACOT9 RIPK1 DHX57 TYSND1 SMARCA5 CKAP4 KRT14 DYNC1LI2 TK1 SUDS3 RFC4 ABCF2 SQSTM1 FAM117B PASD1 GSK3B IPO9 RBMS1 RAMAC PPP2R5D MACROD1 TRAF3 CMAS CDC123 EHMT1 PTGES3 POLR1G MRPL3 TRAPPC12 RPS11 CKAP2 BRK1 TMPO MEPCE S100A4 FTSJ1 PARK7 HAL CPT1A CMBL KRT23 KRT16 ECM1 STIP1 MISP CIAPIN1 LMNB1 PCMT1 IGFBP7 PDCD11 ARGLU1 TRAFD1 NIP7 GRB2 GMPS AHNAK2 MELK SRP72 TADA1 TIPRL PLK1 HSPA9 CAND1 CTBP2 AFAP1 RPL27 ABCB7 HSP90AB1 AKAP8L RBM5 RIMS3 TTC4 NCAPG NUDT8 CAMK2G GTPBP4 GSTM3 RPS9 MCF2L HNRNPDL MRPS22 RCN3 VBP1 ADAR ANXA6 MYPN KRT78 HSPA14 PSMB6 ZNF346 ARL3 BRAT1 PRPF31 RSL24D1 FTSJ3 PDCD6 SMC4 PPIL2 PUS7 USP15 SRP19 AMMECR1L MRM3 NCAPG2 C1orf198 NR4A3 GOLGA1 CHKA PRSS21 SDAD1 TESK2 HNRNPL ATAD3A TRMT2A ERBB2 RCC1 NDUFS6 RBM19 TMEM209 GPATCH4 TRMT1L EEA1 MTCL2 PSMC5 SEC13 CPM UTP23 MIPEP CS SRSF7 CMC4 C19orf25 FDFT1 BAG5 CDC25C BCKDHA AZGP1 USP8 HNRNPH2 MAP2K3 KRT2 DARS2 SKIC8 RIMS1 RBM14 C2orf69 HAT1 RBIS CUL3 DUSP4 PDIA6 MTSS2 CBL MON2 TMSB10 SNX1 SPTBN1 RECQL4 CHAC2 HECTD1 AIP PSMF1 SON PCID2 GGNBP2 TNPO1 NCAPD2 EP400 RCL1 ATP5MK GNPNAT1 ZW10 FBL PPP6R2 AHNAK GTPBP10 LRRC59 POF1B HAX1 IPPK CHD6 ZGPAT SETMAR HDAC10 SGPL1 HSPA2 NDUFS1 RAD50 POLD1 DEK BAG3 RNF126 TGFB1 NEMF TSG101 SLIRP PTCD3 ARHGDIA ZFR ESF1 DNAJB1 ARFGEF2 UTP3 CNBP VAPA SLC25A5 AGPS CALU VPS37A TUT7 NIFK NCBP1 THYN1 NOP16 PLEKHA2 MORF4L1 RNPEP PAPSS2 ZCCHC17 PDHA1 LPL SMARCB1 GAR1 TANC1 IQGAP1 FASTKD5 TRIM26 RNF25 PPM1G YWHAZ OPTN CYSRT1 PSMB4 CEP170 PKN3 UBXN1 HMCES ELP2 PPAN LIMCH1 UTP18 NHP2 THUMPD3 PAM16 NOA1 MAVS DNAJB4 POLR3A ZNF618 FAM120A ACSL3 ZFAND3 STAP1 SENP6 RAB3IL1 TANC2 KIF2C SRGAP2 SMAP1 CGAS SART1 LAMC1 CCT3 RABGGTB CALML5 VDAC1 PLEKHA5 CPSF7 SCCPDH PPP1CA UMPS SPTLC1 PRKRA SNAPC1 DHCR7 VCL KDM1A HEATR1 RPLP2 PRDX2 DDX52 MAT2B ETFB RANBP6 AMMECR1 RIPK2 SRRM1 OTULIN COA5 H1-5 CLNS1A WARS1 MRPL50 BAG2 MRPS23 GTF3C4 RSAD1 MTHFD2 UBE2M KIF23 UBE2C MRPS30 GSPT1 COMT DNMT1 RBM4 RPS5 PJA2 CEP72 RPL19 ADAMTS13 PPDPF NUSAP1 ACTBL2 GNL3 ATOX1 FHL1 SPAST MRPL37 GNL2 ZNF593 NDUFA5 SAPCD2 RPL8 BAG4 PSMC3 SBSN MRPS31 HNRNPM CD320 ATG7 UBTF ATP5MF MTDH CCN2 COX17 TPR TRMT61A TFRC ENAH KRT10 NUP153 RRBP1 INPP4A LRRC47 RCOR1 VKORC1 NAXE C1orf122 ELP5 NUP35 ATG4B FKBP8 SEC24B SUMO1 PCNA PLD3 TOE1 HARS2 SSR3 SDHA SLC25A11 NSUN5 EMD DYNC1H1 UBR7 RPN1 TRIM36 GAPDH ROCK2 RFC2 ATXN2L EMC7 RIOX1 QTRT1 IFRD1 ANLN ERF CDK5RAP1 TCOF1 GPD2 TUBB8 CENPM RHOT2 RPN2 CHLSN SP100 MTCL1 YBX3 MRPL13 SCAMP3 ENY2 DMAP1 HDLBP SEC22B TCEAL4 SMC2 TELO2 LAMA5 ATAD3B ZHX2 NOP58 RRP15 PCBP2 NLE1 SKA2 CALCOCO1 RCC1L PRIM1 GTSE1 SEC23IP METTL2B RPL23 SORBS3 INF2 COPB2 METTL3 CCDC137 SERGEF POP7 SS18L2 RPL18 VPS37B STT3B TRIM47 GPATCH8 GMDS MRPS11 GEMIN2 EIF2B4 RELA PANK4 CBFA2T3 PAICS RNASEH2C NEK7 AKAP17A MAPK1 TARDBP LANCL1 PRODH EIF2B3 TUBGCP3 IRGQ HOXC10 RO60 DCTN2 GEMIN6 PFKM PCLAF ID1 DARS1 RWDD2B PSMB3 RP9 U2SURP THOP1 TUBA1C TSR1 PARG MID1 CLTC TNFAIP3 ADSS2 PDIA3 TSLIG3B U2AF2 DTYMK CSTA MAGEB2 PIK3R4 PDCD5 RPL34 EIF4EBP1 NOP56 MRPL9 C8orf33 AHCYL1 RPS28 ACOT7 BRD8 RUVBL1 MAZ RMI2 TLE6 TPM1 PTPN23 ZCCHC10 RALY TMCO4 CDKN2AIP PIK3R2 KHDRBS1 LSM2 GGT5 ERO1A KNOP1 RAN LLPH FADS1 RIN1 CAPZB ENG LAS1L FNDC3B POLR2H RPS7 MAP7D3 AKIRIN2 XPO7 MAGED2 KANK2 MARK3 SNRNP200 PCSK9 DDX46 PRPF8 PRRC2C SH3RF1 TEFM SLAIN2 LRSAM1 EIF3K PES1 DHX36 HUWE1 GLRX5 RPL15 SMCHD1 UBA1 RAPH1 PPIA CNP EXOSC1 RELB ATL3 CWC25 EBNA1BP2 FLII ARMCX4 PPIL3 RANBP2 EIF5 RPS25 GAPVD1 DBR1 SMARCC2 MTFMT PANX2 MYOF DHX37 MAPK9 RLIG1 RNH1 CHORDC1 MTHFD1 PRPF4 RPL21 EEF1G WNK1 PABPC4 ZKSCAN8 BOP1 RPRD1B CC2D1A NUMB CBX3 DNPH1 GEMIN4 C12orf43 PDLIM7 SEC24A PHF3 NCDN EIF5B MRPL4 KRT7 SRP68 NAP1L1 RIMOC1 RTCB RIOK2 SRPRA HCFC1 MRPL43 MYH9 MSH2 BCLAF1 SUPT16H CDC42EP1 COBL NFX1 EIF3D ING1 NADK2 PEPD RAD51C PSMA4 REEP4 EME1 RAI1 ITPA NDUFA8 DSG2 PRRC2A TXN MACROH2A1 CSK UBE4A GLMN MCM3AP DDX1 SIAH1 IRS2 MACF1 HOXB9 TXNL1 AIMP1 ANAPC7 AIMP2 PYCR3 PLRG1 FAU LRRFIP2 UPF1 EXOSC3 LYSMD1 RPL36 NEK9 CCDC86 HNRNPAB PPP2R1B CNN3 KIF20A SMARCC1 FIGNL1 PALM2AKAP2 TMA7 RUFY1 MRPS17 PPAT DFFA USP24 ESPL1 TGM3 CTPS1 KIF26B CFAP100 PBK SKA3 PPP1R11 NMNAT1 JUP TBL2 KIF13B SMG6 ZC3H15 FPGT DPF2 RBM15 RPL26L1 MMGT1 MED1 NUP93 ECT2 CARMIL2 MRPS27 PFN1 TRIM25 RNF135 VDAC2 PSMA2 ARPC1A TRIO PHB1 ACTR2 RPS6KA4 SF3B4 FHOD1 GLRX TFAM LANCL2 CRIP1 KIF22 MRPL11 ELAVL1 MVD SMC3 TARS1 NOL3 ELOB AURKA PUS7L SPTBN2 ANKRD54 HSPB8 DUSP11 CCN5 PELP1 RMP64 IRAK1 EXOSC6 PUS1 LYRM7 UBAP2 TXNRD1 BLTP1 RBPJ RICTOR PRDX3 TAF10 TFB2M RACK1 SPTLC2 SELENOM CHERP NIT1 PTRH1 MRM1 CCDC124 TRIM5 CPPED1 XRCC6 POLR3E HDGF MGST3 DST CSTB LGALS7 CCT2 EIF4B DCAF7 HROB LDHA SPATS2 CD2AP NASP SMAD2 RBM22 CKB KIF15 MPP7 C12orf57 ACTR3 PDLIM5 TPP2 RPP40 FXR1 DICER1 JAK1 NAA10 TDP2 CSNK1E EWSR1 RPS19 CORO1C MAP7 XPOT LIN7C MCCC2 DLG3 MYO19 ASPM RPS19BP1 BCCIP CSRP2 CEBPZ SHCBP1 PARP2 NARF TXLNG RPS23 TOP2A RPL32 CCDC50 GGH PABPC1 NHS EEF1D CPSF1 SOAT1 DDX59 TIMM50 COA4 TCP1 VPS28 RPL17 FBXO30 ZC3H4 DDX21 ANXA11 FGF2 MOCS2 HSDL2 PFN2 PIKFYVE YRDC ABI1 TRIM32 SF3B1 RTF2 AP2M1 FSTL1 ORC2 USP19 ISG20L2 LETM1 CAPRIN1 ZFYVE16 COASY PRDX4 SMARCE1 EXOSC5 POLR1A GOLPH3 BLVRA PCF11 NT5DC2 DUT MDH1 MYBBP1A MYCBP2 CCT4 VCP TMEM109 BRD7 RAB5C RCC2 UBE2E1 CTSD POLRMT LGALS1 CCNT1 PDE8B RIOK3 HSPA5 KPNB1 FXR2 SEC23B CASP9 NONO RBM25 NHERF2 APTX GTPBP1 CLK1 RPS6 MRPL39 TNF REL NHLRC2 ZNF326 HSPBP1 WDR46 PHAX DDX23 RPS13 CIAO2B PGAM5 MORC2 BZW2 PARS2 RPS18 XRN1 GOLGB1 TARS2 GAK CYP51A1 MRPL44 HADHB ISCA2 DCK HMGCS1 SLC25A13 CAPZA2 AKAP1 TTL CDA TP53BP1 MSRB3 BCAS2 ASNS EIF2S1 RANGAP1 CALR IRAK4 PRP4K C18orf21 NFU1 ATRIP ALDH16A1 SF3B5 RAB34 RYR1 CPA4 WDR18 PLIN3 CTDP1 PFDN1 FBXO31 FHL3 MRPL27 SPR KPLCE CLINT1 LYPLA2 GMPPA FLG2 ZC3HAV1 METTL2A PNN RPS29 G6PC3 YTHDC2 RPS15 RPIA MND1 B3GALT6 CSNK2A1 UQCRC1 NEDD1 ELOA BLM OGFR FTCD TUBA4A XPO5 SYT17 NUDT16L1 DIAPH1 BUD23 RACGAP1 NDUFA2 CPSF3 AGRN SAP30 ZCCHC8 LARP4B PLS3 HNRNPH3 DGCR8 MID1IP1 POLR1C POLD2 MARCKSL1 UBA6 EDC4 ATAD1 KRT79 WDR54 ATP1A1 SSBP1 BPNT1 STAT1 MRPS34 USP5 NIBAN2 DAB2 TNRC6B CEP44 TMA16 DDX10 GFPT1 MBD4 ZBTB11 EXOSC4 CELF1 SRI PCDH17 EEF1A2 HLTF TUBA1B ZC3H11A KRT5 RPS24 SKP1 MTAP FSCN1 EXOSC9 TIGAR CTCF MRPS5 PPIH TEDC1 KIN AAK1 NACC1 SAMHD1 DTL NSUN2 VGLL4 CDK2 CNOT7 DUS2 PELO POLDIP2 MAMLD1 CDC20 ZC3H6 KIF4A TRIR MYH13 DDX54 CASP14 CDC5L CPSF6 PLCB4 WDHD1 CCS PPP1R12C ITPK1 RTN3 HADHA RPL6 CISD2 CCT8 OSBPL11 KPRP SNW1 ZNF770 LEMD2 CYFIP1 PFDN2 CHTOP GNAS ATXN10 RIF1 H1-10 KPNA2 PRPS2 PSMA6 DKC1 GCLC CDK6 MRE11 TRIM56 BAIAP2L1 ZWILCH UIMC1 USP25 PSMA5 RPUSD3 GCLM GPI SMNDC1 MAEL TXLNA RPL12 TIMP1 HPF1 PYM1 SH3PXD2B RPS20 KCTD5 DENR DNAJC9 NCCRP1 CNOT2 PEBP1 SART3 ELOC CCDC59 OSBPL10 NUP155 SFPQ ZNF598 ADAT2 SMYD2 CALD1 PPIL4 MED31 FBXO22 ARPC3 DHX15 PTTG1 SHTN1 ID3 NCOR1 RASA3 ISY1 TOLLIP DHX30 TMED8 ERP29 GOLGA3 TSGA10IP NAPRT GOSR2 TBK1 ARHGAP21 DAP3 RBM34 ANKLE2 TSLIG3C PARN ZFP91 ATP2C1 PDCD4 LYZ PREP CHD1 SUPT5H DLD TFB1M RNF214 CSE1L CDC6 TBC1D4 DSG1 PGK1 GSR NIBAN1 CBR4 WDR5 RPL28 GGCT NTMT1 PUF60 CAMSAP1 KLHDC4 PKP1 MOV10 CCDC12 FTO POP5 DNAJC2 PDCD2L NFATC3 CAVIN1 AAMP ATPSCKMT CMIP IKBKB ACOX3 RPL31 EDC3 NME6 PPDPFL PPP6C RNASE7 APEX2 RPS12 APEH RPL38 FEN1 CNOT12 IPO4 ACACA PFDN4 UBE2S WDR74 PPFIA1 RAVER2 GLI2 GRB10 ZRANB2 CSAG2 RPS27A CARHSP1 ZNF239 CCDC6 CLIC1 PRMT2IP TAF9 RPS21 ROCK1 PM20D2 GPX4 COPB1 MAF1 GDI2 NUBP1 PPP1CB STK38 FLYWCH2 KRT1 ACP1 EYA4 PRPF19 CCAR2 TAB2 MFAP1 GADD45GIP1 POU2F1 BAZ1A SNU13 MPG KRT76 TUSC1 FBXL18 NUDCD2 CASP7 RAE1 RPL18A TTC1 ZFC3H1 YWHAQ RPL4 FABP5 GSDMA HNRNPF HBS1L MSRB2 FBLIM1 EPRS1 TSLIG3A LYAR IDH3B SAP130 RCN2 SDHB TAGLN2 DIAPH3 MYL6 TGFB1I1 EIF4E CALCOCO2 OSGEP TGM1 CENATAC TSR3 RPL24 VASP MRPS12 TGM5 TRIM33 GTF3C5 DNAAF5 RPL14 MAP2K4 MAP4K5 SSR4 NABP2 FNTA CAPN1 ZC3HAV1L CLASP1 P4HB DDX27 KCTD3 DPYSL2 VAPB DIS3 ACAT2 SLBP RPS3A KRT8 NDUFA9 DNAJA1 TRAF5 TFCP2 LARS1 PRMT3 TPM4 FAM120B FIP1L1 SLURP1 SND1 TGM7 NSUN3 EEF1B2 CNN2 PRDX1 GSPT2 ARAP1 SAMD11 CDKN2A TSN KARS1 TNFAIP2 ACTN4 INPPL1 ARID2 FUBP3 POLR3D MICU1 MRPL19 P4HA1 CARM1 LAMP1 EXOSC2 SCAF1 CSNK2A2 HEATR3 ESYT1 CAPNS1 DMKN ARNT QRICH1 DUSP3 ALYREF PTBP1 TDRD15 XPO1 C8orf82 UEVLD CAD SRSF1 SKA1 NBN PDE3A CLK3 CST6 RPS8 WDR3 MRPS18B NRDC LUZP1 SEC24C GTPBP6 AIFM1 CWF19L1 PUM1 KPNA3 PSMD9 SLC16A1 EMC2 PCDH19 MCTS1 CPSF2 MRNIP COPE RPAP3 PDHB LRRC40 MAPKAPK2 MTMR2 PLAA SF3A1 BMS1 SNRPD2 GSN KPNA4 RPL7L1 RBBP6 DCD LIG3 ZBED1 LPP TMED9 BBX ZNF469 ZNF638 ZNF318 HTT ZSCAN26 BUB3 GTF2I RPL9 C1QBP IGF2BP1 NUDC BTAF1 SPCS2 SDE2 PRPF3 SPC24 MCM7 DGKD PLPBP EEF2 PARP1 DLG5 MAPKAPK3 FSTL3 BRMS1L PGM3 UHRF1 SNAP25 UCK2 IMP4 RRS1 NOP53 AKAP9 TRMT6 KIF2A MRPL22 ATP2A2 RRP7A ANXA1 COPZ1 ELP4 DCAF13 IGFBP4 LASP1 ATP5F1A PRPF6 EGLN1 ATG3 RBX1 DNAJC10 CYCS LDLR DDOST CFTR PCIF1 RAD54L GTF3C2 OBSCN HSD17B4 COL5A1 TUBB4A WDR12 OGT ANKRD17 DDX20 XXYLT1 MOCOS PSMG1 YBX1 UBE2A THOC6 MDH2 PPT1 MNAT1 TUFM SNX5 PFKFB3 RPF2 EGFR YAF2 IBA57 KIF11 RBM28 RFC5 TRMT1 ENO1 NOL7 TUT4 LYPLAL1 NUDT5 TAS2R39 PSMA3 DECR2 GPRIN1 YWHAB DIMT1 RSBN1L AAMDC NPEPPS TRUB1 SDHAF2 MRPL49 RPLP1 SNRPC ERH STAU1 PGLS GSTP1 RPS16 GCK CCN1 HACL2 ALDOA STMN1 MPHOSPH10 HNRNPC MASTL HRNR PALLD MTMR1 EPS8L2 TRIP13 SRRT NUP107 RSL1D1 TPI1 CTSV PHF10 CPNE7 ASAH1 POP1 RNGTT NYAP2 U2AF1 RBM42 HNRNPUL1 CCT7 VARS1 NSD2 PDE12 LCMT2 RECQL NPM3 CCNK REPIN1 VIM IKBKG SF3B3 RPP30 LSM14B CPNE3 ADI1 EARS2 THAP11 NCAPH RPS27L CACTIN PCOLCE DAXX XRCC5 EFHD2 FBXO21 PPA1 FARSB FUS RRP12 AKAP13 TBL3 DDX24 SEC16A DNPEP RFC3 GFPT2 MOCS3 APOBEC3C RBBP4 NOP2 CLU DLST ACTG1 ZC3H7B RANBP9 NAA30 SPOUT1 DNAJC7 UCKL1 GTPBP2 POLD3 ARL15 CORO2A RPUSD4 CTSZ WRAP73 SH3PXD2A DDX28 POP4 WDR77 SAP30BP PTPN11 RAB7A OGDHL ARMCX3 TOP1 FLG EMC1 MYO9A SLK ASCC3 LIMD1 CASK YWHAH SET DCTPP1 RPL22L1 SNRPF WLS PSME2 XRN2 RPL36AL ADAMTS5 PRPSAP2 PRDX5 PAWR CDKAL1 ACAD9 ALDH18A1 HMMR CTNNA2 TRMT61B CARMIL1 GIPC3 AZI2 RPL10 NR2C2AP ESCO2 CFL1 SSRP1

Column: 41598_2019_43010_MOESM2_ESM.xlsx-Proteingroups_METTL2B-Gene_names
Caption: Dataset 1
Genes (2399): OXSR1 RACGAP1 RPL36AL TBCD DSTN ISCU SNX6 DOHH FAU DNAJB6 UMPS XXYLT1 BUB1B FLG2 LPL ETFA UBE2D3 GEMIN6 CDC25C CAD ANXA5 RPL24 DDX17 IGFBP7 TRMT10C NLE1 IKBKB GNB4 ADSS2 UQCRC1 CARMIL1 DNAJC10 SRSF1 RAB8A LANCL1 ABCF2 ENY2 UBLCP1 REEP4 SPECC1 DDX46 RPS6KA3 UBA5 NCAPD3 UPF3B PFDN6 KHDRBS3 MPST PFDN2 PRKDC MYADM LARP7 CKAP4 PCSK9 SOAT1 WDR5 PMPCA ATOX1 LRPPRC NBN BOLA1 EIF3I RCC1 RPS27L IQGAP1 CPM VDAC1 RPL34 RPP38 TBCA PDE8B PES1 GNG12 PAIP1 PSMA1 MTAP ATXN2 DSC1 PDIA3 LMNB1 GNB1L RMP64 NDUFS1 PFDN1 HNRNPA0 RICTOR SFPQ MYO6 SAP30BP NOP56 TTK NCOR1 XPO1 ESRP2 AIFM1 TRMT1L ABCD3 TPI1 MND1 SMYD5 MYBBP1A CASP14 TUBA1C MYD88 NARF ZNF326 FTSJ1 IPPK CNTROB MAP4 HSPB8 WDR70 S100A14 LENG8 RPS3 GPX1 PPIH SMC2 PRDX4 AKIRIN2 PDIA6 DNAAF2 CHCHD3 CTSZ RNF113A PGK1 RANBP3 TAGLN2 DBN1 CTDP1 SOD1 AP1S1 RANBP9 ATG4B MFN2 GOPC BOP1 SEC23IP KRT80 CCT3 ZC3HAV1 HMGCS1 HMMR PLAA ZC3HAV1L COPA EDF1 DCK BRK1 RNMT TSLIG3A UQCRC2 IGHMBP2 PPHLN1 TMPO ANKRD54 DCTN6 ADA PGAM5 RPL13 ATXN10 MPDZ MLF2 PSMC2 SF3B5 HUS1 NDE1 CNOT11 GATAD2B PARP1 EIF3D DHX9 SLC25A12 PDCD2L SRI CASP9 TMED8 DHX29 SGF29 RBM14 NME6 SLC25A13 PLCB3 PSMC3 HSPA5 AKAP13 GNA11 SNAPIN BANF1 AHNAK MYOF FERMT2 RSBN1L PSMC4 MVB12A NXF1 CLCC1 HSPH1 GDA S100A11 EP400 NR2C2AP GEMIN4 JUNB RFC1 FOXRED1 RPL5 USP5 ARHGAP21 RBM17 PHF10 PSMC3IP FAM120B MISP SLC25A5 EIF2A ZNF281 SAP18 DRG1 SENP6 KRT6A XRN1 TRMT61B TRIM26 WDR18 ZC3H15 KDM3A RAB7A CUL1 RAD54B RECQL4 WIZ SMNDC1 WDR47 EEF1D EDC3 TACC3 MRPS34 GRSF1 PELO PWP1 NUP205 VBP1 AP2A2 RMDN3 SMARCC1 FXR2 SUPT5H SNRNP70 PRKCI ROBO1 RPL27 CCDC50 SAMHD1 UTRN SIAH2 CPNE7 PSME4 MAP7 HADHB PPIL1 PEF1 RPL37A RNF20 PDAP1 CAPN13 HROB PRPF38B SDHB MAPK9 KPLCE HERC4 MRPL11 DDX1 RPL23 ZC3H7B ARPC3 CDC73 CPSF7 SMARCE1 OSBPL9 PANK4 UCKL1 CCNT1 TBCC BRAT1 CANX TTC1 FN3KRP PPIL2 STK10 S100A4 TPM2 H1-2 XPO7 RIMOC1 PAK4 POLR1E PRKRA NCKIPSD POLRMT TRMT1 DSG2 IPO5 NUBP1 RANBP6 CAPNS1 PDLIM5 STK39 PFN1 CARD10 DLD EIF1AD TSN PSMD1 STK38 GGA2 IL36G ZWILCH SDE2 NOL9 TRIP4 CSTF1 TMEM237 POP7 MRTO4 PRKAA1 DTL TXN2 CDK5 SUCLG1 PUM3 COPB1 RPL11 EGFL7 DCAF8 PPA1 BAG6 TTC4 COPS2 RPL28 ZNF618 MRE11 DYNC1I2 RIMS3 SDF4 CCT5 GRN METTL2A PRMT2IP PAK1IP1 NOL10 GTF3C2 XRCC5 RMI2 PPP2R1A GLRX5 HLA-C CMBL JUP HMOX2 XIRP2 EARS2 SYNE1 LYSMD1 SPR BAG4 RELA TIMM29 GNAI3 PARD3 YTHDF2 MDN1 IMMT DCTN4 OSBPL11 DPM1 DNAJC9 TRMT2A AMMECR1 WDR4 NEK9 GOLIM4 APOBEC3C C1orf52 DLST SETX C9orf78 BOLA3 MID1IP1 ANKRD17 RPS18 TIMM13 CLNS1A ZCCHC10 MRPL44 TSR1 ATP2A2 LUC7L PRPF40A ERF NFS1 CDC123 CACYBP PCNA NFKB1 SF3B1 CMIP RPIA RPS15 EPB41L2 CIRBP LYRM7 LDHA RPL35A METTL2B EDC4 PARG GPATCH4 VPS37B CRACD ATP2C1 SNX27 PARS2 AGRN CNN2 UBR5 CBX5 RNF135 H1-10 ILF3 NUDC COL5A1 DUS2 LUZP1 EPS15L1 WAPL MAPK1 USP10 WRNIP1 REPS1 PDE12 PKN2 SERPINH1 CUL3 PRDX5 LANCL2 PTTG1 ALKBH2 SPTBN1 TRMT6 SMARCA4 ELOC HNRNPA2B1 YRDC MTREX ELP3 TTLL12 SAFB2 VTI1B SEC24B CAPG FKBP8 NAA10 TOPBP1 HEATR1 HAGH TTL RUVBL1 CEP72 HLTF TUBB8 CTPS2 ABL2 PRPSAP1 XPO5 SDCBP MXRA5 NPEPPS EIF2S1 ABCF3 FLYWCH2 PRTFDC1 ASPH DHX36 GNB1 DDX54 KIF11 LACTB UPP1 CLTC SMARCA5 PRDX2 MRPL14 SEC23A GYS1 SPTBN2 RPS8 NME7 TMA16 EEF1G CLIC1 ATG3 GMDS FASN UBE2C SBF1 LAS1L NFATC3 PPIA WDR75 UACA SF3B6 ABLIM1 ALDH1B1 VAPA OBI1 NUSAP1 SACK1D RPLP2 FSCN1 TPM3 RSAD1 TRABD RAVER1 SCFD1 ERAL1 ALKBH5 HDLBP IDE TWF1 MYO1B NHERF2 PCDH17 PRMT3 PDS5A RBM34 DSG1 LDLRAP1 NONO EEA1 MRPS11 RLIG1 OPA1 ACTG1 AHSA1 GATD1 ATAD3A RPL30 SNX1 MYH14 PIAS4 PDCD11 LRRC41 WEE1 EIF6 MYO1C TRIM65 GCDH RPL21 SSBP1 MRGBP PNN SEC16A RIN1 RRP8 MEPCE FIGNL1 DHX15 HELLS TAF7 TUFM ITGB1 TSG101 AK2 NOL6 PDCD5 PSME3 RRS1 ADNP DTYMK COPS6 TOP2A LARP1 ACTR8 ANXA11 STAU1 ZGPAT CACUL1 GADD45GIP1 NEDD1 MRPL37 DDX55 SEH1L CCDC102A UBE2A TXNL1 GTPBP2 SMARCC2 SH3BGRL2 FADS1 PSMC1 CAV1 KPNA4 ASPRV1 PSME2 CHEK1 PARK7 SNRPA1 NUCLEOLIN ZC3H11A NDUFA8 SART3 FTO NFIC MRPL49 NCKAP1 CCT4 PTBP3 EMC4 LRRC47 PLIN3 KPNB1 CWF19L2 RPS12 CPPED1 FGF2 OVCA2 PLK1 PLCD3 MVK DLG3 ASF1B TFRC YWHAB GBF1 NDUFV1 TARDBP RPS5 DNAJB1 CORO1C CCNK CLASP2 YWHAG ESS2 RPS14 SNRPC ELP4 KIF26B CAP1 SAFB POLA2 TXLNG DUSP23 EXOSC1 TIMM50 NKAP PLA2G4A ITPK1 UCHL5 RNPS1 KCTD5 NOTCH2 NDEL1 RPS6 SRRM1 TIGAR SFXN3 RPLP1 TRIM32 COPS5 NADK2 SNU13 KANK2 CLINT1 UBE2L3 HNRNPH2 TGM1 TUBB6 MEMO1 MDGA2 SPTAN1 EIF4A1 PFDN5 FLOT2 LUC7L2 CSK LSM4 SF1 ARL15 GTF3C3 DOCK7 TUBB3 CALR GNL3L PSMA5 PUM1 ANXA1 METAP2 AMMECR1L HADHA ACTR3 EIF4EBP2 ASNS SH3GLB2 ZC3H12A BLVRA TBL1XR1 ESYT1 UPF1 GTF3C4 CARMIL2 LYPLAL1 STX8 CALD1 RACK1 RBM28 LSM5 ZNF638 COPE LEMD3 UBAP2L NR3C1 YPEL5 NAPRT SHCBP1 CSRP1 PEPD FOXC2 KIF20A TLR9 SLBP PLPBP ATP6V1A PPP6R3 FARSB DAB2 PRRC2A RNF214 KRT7 FHL3 UBA52 HNRNPH1 BMP2K IDH1 SMOC1 KRT10 SCCPDH YTHDF1 GMPS LENG9 MTDH TEX30 FBN1 VRK3 GBE1 FN3K ARPC5 RECQL BABAM1 CWF19L1 DDX28 LASP1 MELK ARAP3 GSN GPSM1 ENG CALCOCO1 RTF1 ARPC2 TM9SF2 PKN1 HRNR CIAO2B MFAP2 RO60 USP9X SFN GGCT MYCBP2 PSME3IP1 TCAF1 POLR1A RWDD2B INF2 KRT6B CGA TFAM MYH11 RFC5 PITX1 ARHGDIA OGDH HNRNPD SRPRA CDK4 SMAP1 TSPYL2 RANBP1 SKP1 DNAH12 DCTPP1 RPUSD3 RPL10 DECR2 PPA2 CEP55 NASP FAM117B HSPA8 CDK13 C8orf82 HNRNPH3 HNRNPDL RARS1 LARP4 RAI14 MCMBP H1-5 RPL31 LIMA1 FABP5 RPL19 P4HB PTPN23 DYNC2I2 CDH2 DUT RPN2 TDP1 TFB2M AP3B1 CCP110 UBA1 G6PD SF3B3 SEC22A ANKRD16 HSPBP1 PRIM2 CAPZA1 TARS1 DCD CNOT7 PTMS ZFR PSMD6 PDCD4 BMP1 FKBP11 NEK7 TRAFD1 TRIM28 RAD50 BOD1L1 MARS2 HMGCL CELF1 ROCK2 CAPN1 MAP2K3 PSMD3 RDX HPF1 QTRT2 CALU NCAPH2 SPDL1 PUS1 TP53BP1 PPP1R10 THYN1 NSUN2 DPYSL3 CHMP5 MSRB3 TK1 COA4 AHNAK2 FLAD1 FIP1L1 DHCR7 TAF15 LAMA5 SDHA NAXE RAB11FIP1 AIMP1 XPA APIP S100A10 EFHD2 RCN2 CSNK1E SBSN PDLIM7 PGRMC1 DIP2B PSMA4 PSMC6 SMC4 DENR PPP1CB PAPSS1 SGPL1 RPRD1B G3BP2 SNRPG ARPC5L PON2 IRAK4 SIRT1 ALDH16A1 CBX3 MED4 LGALS3 NUP43 RRP15 PSMD9 MCM5 MGST3 CIAO1 PRC1 LRRC40 MTHFD2 YBX3 GNPNAT1 GAPVD1 FAT4 ESPN IPO7 SLC27A4 ACIN1 MAVS CPSF6 ERI1 GATAD2A INPPL1 ELOB RPL10A NUP153 DAP3 IGF2R TBL2 ADD3 RPL26L1 PFDN4 CARS1 UEVLD UBTF USP19 GNGT2 PAWR KARS1 RPS25 CPT1A LMNB2 SF3B4 KDM1A CDC20 CTNNA2 SRP9 SLIRP CTNND1 CCAR1 TDP2 CMC4 PSMC5 TUBB2A MAPKAPK2 PIP RFK BAG5 SHTN1 ENAH RAB18 CNOT12 TYSND1 LARS1 TSEN34 WARS1 ZBED1 SRP19 NRBP1 ALYREF HSD17B10 LCMT2 RUFY1 DNTTIP1 C1orf35 TTN IL18 POP1 YWHAQ ACTN1 ATP5MK NT5DC1 CDC27 OTULIN LAMTOR1 FKBP1A OPTN LYAR ARPC1B PSMG1 ATP13A1 TRIM33 PSMD4 PUS7 TREX2 SEC23B NUDT8 FPGS POP4 CCS CCDC30 CMTR1 SNRPD2 DCTN5 CSNK2A2 GCLM PEBP1 COX5A FUS CMAS NTMT1 GRHPR FBXO31 PLCB4 RFC2 RPL38 NPM1 CARHSP1 AAK1 CAPN2 BUB3 MTHFD1 SLC25A6 PRPF19 AP2A1 UBFD1 PIK3R4 EMD PTPN11 SYNCRIP PSMD14 RIPK1 PALM2AKAP2 TNFAIP2 RPL18 NOL7 SSRP1 FAF2 YWHAH MACROH2A1 NHS DDB1 IRS2 ARL6IP4 SACM1L RBMS2 PURB CISD2 EPN1 NUP107 TAF10 NAP1L4 SERPINB1 DNAJA2 PABPC4 HDGF NACC1 NEGR1 CDC42 CTSD NDUFA9 WRAP73 EMC7 TOMM34 MAPRE1 ORC2 ALDH7A1 PTPN1 FNDC3B CALML5 CIAPIN1 AIMP2 BTAF1 GNB2 CSNK1D MRPL48 MCM7 TBC1D4 FLII EFEMP1 POP5 STON2 IKBKG DCUN1D5 ANP32B COPZ1 PPIG IPO4 FHL1 GPI PLOD1 WDR77 SORD DERA PJA2 VIM WDR26 TBK1 XPOT GOLPH3 CNOT10 ECHS1 CSTA FBXO30 UBAP2 DIAPH1 SIAH1 ANP32E TEDC1 TUBA4A HPRT1 PCID2 HEATR3 NUB1 EFR3A PTBP1 EXOSC7 UHRF1 PPFIA1 AZGP1 SHKBP1 AQR FBL PRPS2 WRN IRF2BP2 PCBP1 CCT7 PDCL RABEP1 UBE2T PURA ATP5PD RFC3 GPATCH8 AHCYL1 AP1B1 NAE1 MPHOSPH6 CDK5RAP1 MAP1S RPL17 ACSL3 MYO1E ENO1 CISD1 RPS6KA1 PRDX3 FBXO11 DDX18 CYC1 JAK1 DIMT1 CASK CDK6 SPART NOB1 TSPOAP1 CNP HECTD1 IGF2BP1 TRIM25 MAF1 GEMIN5 CBR1 MOCS2 INTS7 ACAA1 RNF25 PPP2R1B AGAP3 APRT NPEPL1 TNFAIP3 BPNT1 AFAP1 KRT5 NSUN3 LY6G6C KNSTRN WDR82 CLTA NSUN5 IPO9 MTCL1 ARL3 HSDL2 TSLIG3C SRSF7 PA2G4 KNL1 POF1B GM2A PHAX HDAC1 CALML3 NEDD4L MKI67 NUCKS1 SERPINB12 RPL36A TUBGCP3 WDR54 NDUFA2 SPATS2L RBM22 PLS3 MMGT1 USP24 DARS1 ARPC1A FUBP3 EHMT2 GIGYF2 UHRF2 STT3B RIPK2 MRPS22 ARHGEF2 PYCR3 FAM168B CHD1 SELENBP1 MTG1 RAB2A PDHB TOP1 HSPD1 GPX4 ACOT9 AGMAT HCFC1 ADI1 TDRD3 COLGALT1 RPL9 OGFR MPP2 HNRNPUL1 SPAG1 KIF14 ELP5 SH3PXD2B PCBP2 MRPS7 MTCH2 NHSL3 CFL1 UBA6 MACF1 S100A8 PSMB6 EIF3L RCN3 WDR74 HNRNPAB REL HP1BP3 UCK2 PDCD6 TXLNA KIF4A NAA30 GOLGA2 SET MPP1 BCLAF1 ARFGAP3 MED10 WASF1 WDR36 USP39 SKIC8 CHAC2 HOXC10 TANC1 RAB3IL1 HMGA1 CNOT1 CACTIN SPAG7 RASA3 GFPT1 LGALS7 SCRIB P4HA1 DLG5 PSMB3 THOC3 UFC1 PPIL3 RPS4X PRR11 NFX1 RPL12 GNL2 PRPF31 FBXO22 RAB3GAP2 DDX49 NUP133 PSPC1 PLRG1 DDX20 EBP MCM4 PKN3 TAX1BP3 TRIM47 SLC25A11 ZYX TYMS EIF3F SPOUT1 PDIA4 DLGAP4 ACBD3 PRDX6 UBXN1 KAT8 SPAG5 LBR LARP4B CKB PHB2 MON2 BCAR1 TPR OTUD6B PAM16 TRIP13 HNRNPM PLOD3 NUP155 EIF2D LIN7C PDCD10 FHOD1 CNOT9 NEK6 SUMO1 HAT1 GAR1 PSMD5 CHD3 TSLIG3B GLRX HINT1 YBX1 GNAI1 TRRAP CENPM ESYT2 EXOSC9 ETFB TBC1D15 PEX14 MCTP2 C1orf198 AP3D1 HSP90AB1 ERBIN CRKL PPP5C FLOT1 C1orf174 NUP188 RBX1 UIMC1 LMNA ERO1A DIDO1 EIF4A3 ERCC2 PSMB5 TRMT11 FSTL3 NCCRP1 EPPK1 MICU1 RELB ARNT TRIM5 EPS8L2 NCAPG TELO2 BAG3 BLM NUDT9 SUPT16H RFC4 SMTN TANC2 NCOR2 CSRP2 ATP5F1A GART COQ3 ZC3H7A DHX8 EIF4A2 PSMD11 SMYD2 ZRANB2 MASTL SNRPD1 RBM15 TPM4 AP3S1 SCAMP3 KIF23 BUD31 RBPJ RPL22 YTHDC2 TARBP2 FBLIM1 SSU72 KLHDC4 CDKN2D FXR1 OSGEP ALDOA FBXO21 PRPF8 ACOX3 FBXO3 EGFR MDH1 FEN1 EXOSC5 RSL1D1 BAX KLF5 PRPF4 PLD3 CKAP5 TXN TIMP2 ADO AKT1S1 SSR4 DCTD TIPRL GSPT1 BASP1 PIH1D1 TPRKB HDAC2 SAMM50 USP15 ECH1 NUDCD2 TUT4 ECE1 DLGAP5 PALLD PRMT5 PHF6 PNPLA6 ATG7 MID1 COMT COPB2 LMF2 GAK TCERG1 BOLA2 MMS19 STOM ERLIN2 EIF4E SNRPE PLP2 BZW2 SUGT1 RPS6KA4 NIBAN2 TRIP12 CBL RSRC1 BMS1 UQCRH PREP METTL26 ROCK1 DUSP11 DBNL DCAF7 TOE1 SREK1IP1 NOSIP CCT6A MAPK1IP1L SHROOM1 TMSB10 TRMT112 DNAJC7 RPL6 RUVBL2 BLMH CHERP TCEAL4 SRSF9 MARCKS CD320 DDX56 PPT1 JPT1 SERPINB6 PAICS PRPSAP2 C8orf33 MPG CUL4A GRB10 CAMSAP2 CDKN2AIP SEC24A MTA2 PSMF1 PRPF6 ZFC3H1 ADAT2 MYL6 DDX21 PSME1 MPHOSPH10 EIF2B3 RABGGTB MOV10 EIF5 ACTR5 MYO5A SNX9 OXA1L SLC25A22 COBL YIPF5 RPS20 FKBP4 DDX41 VPS28 KRT13 DDX27 RRP1B ACTR2 PRSS21 XRN2 RPL7L1 UBXN7 NOCT ZCCHC8 DDX24 LIMD1 MRPS18B RTRAF HNRNPC SART1 POLR1G TUBB4A NACAD RPF2 LPP ID1 NUDT4 LDHB BAG2 GAPDH SNX2 MYH10 ATXN2L LSM12 DPF2 EPRS1 LSM14A RALY MCCC2 GOLGA4 AHCY SLC7A5 POLR2E ACAT2 NUP160 FBXL18 CD44 DNAJA3 PM20D2 NUFIP2 DCTN2 PFKM HIP1 STAT3 GNG5 LRRC59 RIOX2 SND1 LRRFIP2 NRGN MAP7D3 RPS11 PIKFYVE PPME1 RNGTT MOCS3 PSMB4 SPTBN4 GIPC1 PSMG2 HSPA1B C12orf43 STIP1 GTPBP4 FAM91A1 MRPS17 EHD2 OTUD5 SNX5 NIT1 LSM14B XIAP SPCS2 PCLAF TRAM1 WDR12 AKAP1 KIF13B HDAC10 DPYSL2 SLC25A3 ELP2 TOP3B CLASP1 PTRH1 MOSPD1 PRORP DIS3 ATP11A AKAP9 ACTN4 GRAMD2B FDPS DDX6 PAXX ETF1 TCHP CLPB EIF2B2 TPP2 ALG13 PRKAR2A NDUFA5 EIF2S2 ANKRD39 UFM1 GSTP1 DROSHA LRRFIP1 KIF2C NEMF BUB1 RPL36 CPS1 USP4 GON7 ISY1 PTPN12 MCM6 PIK3C2A HNRNPF DSC3 DNM1L LSM2 NSF EMC1 NAT10 ATRX NOP2 RNF7 ECT2 TAB2 MACROD1 RBM42 SNRNP200 ARFGAP1 SLURP1 SRSF6 TCF25 GPRIN1 GOLGB1 CAND1 NOSTRIN CD2BP2 CAMK2G CEPT1 BIRC6 VDAC2 SIRT5 MOCOS ARAP1 CFAP20 COX17 NHLRC2 NDUFS2 TMED10 CAT ZC3H4 PDE3A FLG RPS7 CAPRIN1 MTFR1L EXOSC10 NCAPH KLK7 ARAF SIVA1 PPP1CA ZNF207 CIT CDC5L TRIR OGT EXOSC2 CPNE1 RPL18A VCL DNAJB4 RPL15 IDH3B CPSF2 CFL2 CHLSN FMR1 ATP6V1G1 PDE4DIP RAD51C OSTC SSB TGM3 WNK1 LMO7 PTGES3 NOLC1 AMPD2 HDHD3 QRICH1 MYL9 NUDT5 DNAAF5 QKI ELOVL5 ATP6V1E1 RPN1 RPL8 LGALS1 RANBP2 VEPH1 PUF60 ASCC3 CNOT2 NPM3 ILF2 UBE2E1 PRP4K SERPINB8 POLA1 ACTR1A RPS21 SRRT NOC4L SNRPD3 MICU2 LAMC1 HSPB1 DIAPH3 MRPS12 RAE1 PLAUR UBE2I GRB2 PLOD2 TKT TRAF2 EMC10 HSD17B4 LIMCH1 ERP29 LAMB3 POLR1C AASDHPPT KRT8 SPAST CCT2 IMPDH2 MRPS9 HSBP1 NAP1L1 DNMBP RPS23 TCOF1 EIF3K ANXA6 SERGEF RBM25 SRPRB SENP3 RPS28 ACAD9 RBM33 C1QBP BRD8 ZC3H18 RPS6KB2 KTN1 TMOD2 TWF2 CTPS1 VRK2 ZNF787 SNAP23 ACACA RPP30 SEC22B SCO2 PPP6C ABCB7 ISOC1 TXNDC17 POLD2 EVI5L ANAPC1 ARL1 PIP4K2C PPIL4 TOLLIP ANAPC7 HUWE1 MKLN1 STRN4 SLTM ANXA7 PYM1 EIF3J CHMP4B SASS6 TRMT61A NES KRT16 RPS24 CDA SRP72 LLPH ARF4 BCCIP PHB1 SPTLC1 STMN1 GATM ERH MRPS31 SKA1 COL12A1 THOC6 POLD3 HNRNPA3 ACTBL2 KRT9 CC2D1A SLC1A5 RPS19 NAF1 VAPB HDAC8 GFPT2 DKC1 BST2 LIG3 RNPEP RBBP7 RBBP4 DPH7 PPAT XRCC1 PTDSS1 NCAPD2 SLC16A1 SLC2A1 MCTS1 MADD TIA1 UPF2 L2HGDH MICAL3 DARS2 MIF DDOST CUL4B EMC2 NRDC HACL2 RPL32 VASP DUSP12 KRT2 C2orf69 GTPBP10 GNL3 TMSB4X ANP32A RRBP1 SLC25A1 ERP44 SF3A1 TNRC6B PSMB1 UNC45A PRPF38A KRT24 SHMT1 EIF2B1 DBR1 TES AFG3L2 EYA4 GPD2 AAMDC UBAP1 PPM1G TPM1 GALK1 PBK CLU U2AF2 CEP44 GCLC PKP3 KPRP EXOSC6 RPAP3 NFU1 SLK FAM53A CDK9 MYH9 CLTB GMPPA LYPLA2 MIA3 ASPM AP2M1 RRP7A ATP5F1B PAPSS2 TRIM56 CYFIP1 ATAD3B RTN4 RCOR1 CDK2 MRPL22 NUDT16L1 TBC1D24 CACNA2D1 ZNF511 SMCHD1 HIP1R EBNA1BP2 KLC2 PFN2 SSX2IP STARD7 VPS37A SNX18 BICD2 CDC42EP1 ATP6V1B2 PSMD2 KCTD3 CARD14 RANGAP1 IBA57 HSPA14 SEC24C RAB14 KIF22 NDUFS6 PHF3 CCN2 RTF2 ATIC ELAVL1 DYNC1LI2 MRC2 FUBP1 PSMA3 ZC3H14 GSK3B PELP1 PCIF1 DNAJB11 BCAS2 DHX37 ALDH18A1 DNAJC13 PNP CCDC25 KCTD15 CNN3 MSRB2 THOP1 ACTMAP PHKB GTF3C5 KPNA2 MAP3K20 RTN3 C12orf57 NUP93 FNTA MTMR2 POLR2A UBE2Q1 RSL24D1 ABCF1 GTPBP1 CCAR2 RALA CAPZB PCM1 GSPT2 HMCES KIFC1 MAGT1 PACSIN3 TRIO TRNT1 UBE2S LRCH3 STAT1 DNAJA1 MAGED2 KRT14 TNPO1 EEF2 ISOC2 MCAT SPRYD4 PRRC2C POLD1 ATP5F1C SRGAP2 OSBPL10 PGLS ARGLU1 LYZ EIF4EBP1 RRM1 ACOT7 NOP58 GEMIN2 SH3GL1 ARG1 SON CHORDC1 AIP NUDCD1 RBM3 SEC61B CUL5 VARS1 PICALM TMEM209 HSPA4L EIF5B RCC2 KCTD7 GIPC3 AAR2 MPP7 PKP1 TRAP1 SMC3 MTMR1 KLHDC8B FKBP3 EPS15 NACA AURKA GANAB AURKB KHDRBS1 AAMP CYCS ALPL GSE1 MAD1L1 GDI2 CORO2A PPAN GNAO1 CHTOP RNH1 ABI1 QSER1 NCDN XRCC6 RAPH1 DYNC1H1 SF3A3 ILK FTSJ3 ACP1 ITPA GSR MDH2 ALB STRAP COASY TUBA1B SNW1 MAZ RCL1 BTF3 INPP4A HEXIM1 CAMKK2 AFG2A RAB21 DUSP3 SLC4A1AP SMU1 NCOA5 CEP170 PNO1 COIL MAT2B DNAJC2 PLEKHA2 MYPN MZT1 FYN MARCKSL1 CCT8 CDK17 ASH2L ARIH1 NEU2 ATP5F1D FAM120A CAPZA2 CD2AP CDC42SE2 UBR4 PSMA6 AGPS ZCCHC17 DAXX RAB34 EFCAB5 FAR1 CCDC152 TCP1 BID TBCB TXNRD1 TXNDC12 PFKL MVD ATP5PO TIMP1 SHC1 MRPS23 SRP14 TRUB1 TARS2 SNTB2 RPS13 PRPS1 THRAP3 CAST IGF2BP3 DNAJC21 LRRC1 MRPL4 MITD1 KRR1 EEF1A2 AKAP8L COPS4 GGNBP2 PPP2R5D NCBP3 SEC13 R3HCC1 POLDIP2 RPL29 ACSF3 BAIAP2L1 LRSAM1 PLEKHA5 PFAS DHX30 RPS29 IQGAP3 RIF1 S100A16 KIF15 RCN1 MTPAP HENMT1 CLUH BCL2L12 USP16 NFKB2 TOM1 MFAP1 ATXN7L3B TFB1M TECR CNBP GOLGA3 CLK3 KRT6C PCMT1 RAVER2 IRAK1 KBTBD4 VDAC3 CDK12 NIFK SRPK1 FPGT RPS9 UTP20 NCBP1 DST PGM3 LYPLA1 RPA1 RTCB ABCE1 CD59 CPSF1 PQBP1 UBE2M NABP2 CRTC1 LAGE3 MRPL23 U2SURP LRWD1 CTNNB1 ANLN RIOK2 EXOSC4 SEC61A1 HBS1L SPATS2 SLC3A2 MAP2K4 EWSR1 RPP40 SRP68 CCDC124 GSTM3 MTHFD1L ALKBH4 RBM4 SERPINB5 ASCC1 TBL3 ANKLE2 PXN RPS16 PCOLCE RIT1 HSPA9 TLN1 KRT1 SLC39A14 PHF5A CSE1L DDX59 CIP2A RRP12 CHMP1A RNF213 DFFA MRPS27 NSUN6 PRIM1 TOP2B TNPO3 RNF126 NT5DC2 RPA3 MCRIP2 NUP210 PPDPF MTFR1 CTNNA1 NOP16 CSTB CDKN2A CCN1 EIF4B RPL4 SLC7A1 EIF2AK2 COL8A1 RAN TFCP2 TOMM20 SNRPF WDR1 MARK3 S100A9 MSH2 PPP1R12A RASA1 MRPL27 SELENOM TEPSIN ORC6 MPRIP MYL6B RPS3A STOML2 RPL14 SCOC UBR7 NCOA1 RNF40 GTF2I RBM26 DNMT1 GPKOW CDKAL1 GTPBP6 GORAB QTRT1 PITHD1 PRDX1 TGFB1 CAVIN1 RPL23A DEK PIK3R2 ADSL LETM1 THUMPD3 DDX23 ANKZF1 MAT2A KCTD6 KRT18 TMOD1 SMAD2 MRPL50 ZNF598 IVNS1ABP PDRG1 MAGEB2 MRPL15 PRKCD KHSRP KIF2A NOL3 GTSE1 SP1 CPNE3 HNRNPL TBC1D9B PABPN1 CARM1 EIF2B5 ARID2 KRT78 INTS11 PPP2R2A FDFT1 YWHAZ
